Paper: PMC4869019
Gene lists read by software from the paper's tables and supplementary files (Rummagene). Names were converted to human gene symbols, whatever the organism studied; row order is not kept.

Column: srep25948-s2.xls-Sheet1-Gene
Caption: Supplementary Dataset S1
Genes (8): CDHR5, CHST13, FGB, GJA1, HSDL2, KRT5, MDH1, YBX1
